Source: Rummagene, which extracts columns of genes from supplementary tables. Genes are given as human symbols even where the study used another organism, and not in the table's order.

Genes (17): TEAD1, NCBP3, ZFPM1, HCFC1, NACC2, BCL11B, ZBTB18, SKIL, NIPBL, ZMYM3, DNAJC8, ZEB2, NSD3, ETS1, BRPF3, ZBTB34, ELK3
Column: ppat.1005059.s008.xlsx-Sheet1-Gene_names
Caption: experiment, but which were not recorded as significantly regulated substrates in the primary experiment (**S4 Table**)  Proteins with H/L ratios of 2 or greater in the purified fraction of the double labeled experiment which were not recorded as significantly regulated in the triple labeled experiment.Columns A to I are as for S1 Table columns A to I. Columns J to Q give the normalized M/L, H/L and H/M ratios for the crude and purified fractions of the double and triple labeled experiments, as noted. Column R notes whether the protein ID was identified previously as sumoylated in [23–26,28,29]. Columns S to V give the SigB values of the H/L ratios in the crude and purified fractions of the double and triple labeled experiments. Columns W to AF give the apparent molecular weights of the protein IDs in H and L samples of the crude and purified fractions of both experiments (based on slice-by-slice analysis), while columns AG to AP give the differences between these and the predicted values.(XLSX)  Click here for additional data file

Genes (9): NACC1, ZNF644, IFI16, DSP, CENPB, PML, PDCD4, IKZF2, LAMC1
Column: ppat.1005059.s010.xlsx-Sheet1-Gene_names
Caption: sheet 3 also exhibited H/L ratios of greater than 2 in the crude fraction (**S6 Table**)  Putative SUMO2 substrates whose H/L ratios are reduced in both purified and crude fractions.Column headings are as for S1 Table.(XLSX)  Click here for additional data file

Genes (29): ZNF428, BLTP3A, ZNF845, ZFHX3, DAXX, NABP1, APOB, GLUL, DCD, CEP164, PDGFRA, LZTS1, NUBPL, POMGNT2, ELP6, KATNAL1, ARHGEF26, QSOX1, KRT2, THBS1, PRPF38A, DVL3, GPATCH1, SOS1, ZNF574, MIB1, FN1, CCDC9, WDR59
Column: ppat.1005059.s013.xlsx-Sheet1-Gene_names
Caption: a factor of 2-fold or more and with SigB values of less than 0.1 (**S9 Table**)  Cellular proteins that increased in overall abundance during HSV-1 infection.Column headings are as for S1 Table.(XLSX)  Click here for additional data file

Genes (120): LONP2, TIMP2, MLF2, NOSIP, YAF2, AXL, APP, LRP10, AMIGO2, BHMT2, TRIR, DUSP14, RBP4, SLC23A2, UBL5, MED8, SLC12A2, MORF4L2, RNF181, TRIM27, ZNF217, CDC42EP3, SLC38A10, TNFSF9, ELF1, CRYBG2, TOP6BL, SHROOM3, PROCR, IGFBP7, PRTFDC1, CDCA7L, HPGD, PRSS23, YTHDF2, LAMB2, HSPG2, ROMO1, TMEM59, C3, SLAMF7, GOPC, CST3, NBR1, SDC4, KLF16, MPV17L2, PCSK9, HLA-C, TFAM, CDKN1A, SLC25A29, TRAF6, CP, CYP51A1, LRRC7, XAGE1A, MID1IP1, SIL1, HELZ, CDK4, TCEAL4, AURKB, ZCCHC9, DDX49, RARRES2, UVRAG, ASF1B, ROBO1, SEZ6L2, TIFA, AHR, TIMM17A, CRIPT, DDA1, IL6ST, SLC38A2, NDFIP1, RND3, COPRS, GLE1, ARK2N, TRIM5, ISCA1, LGALS3BP, ERBIN, TNFRSF10B, ATP5IF1, CPA4, PLK1, KCTD10, ATP8A2, PIP5K1A, AGRN, CEP55, PHYH, SERPINE1, PLXDC2, APLP2, MPLKIP, SDC1, ZNRD2, GPC1, NSMCE3, UHRF1, TMBIM6, THG1L, ADAM9, POLD4, RRP36, TGOLN2, GRN, RPAP2, SLC20A1, SLC1A3, ISCA2, NSUN5, PAXX, MPZL1, NCOA4
Column: ppat.1005059.s011.xlsx-Sheet1-Gene_names
Caption: substrates, 128 proteins gave H/L ratios of greater than 2 in the crude samples (**S7 Table**)  Proteins with significantly changed H/L ratios in the crude sample.Excluding regulated putative SUMO2 substrates. Column headings are as for S1 Table.(XLSX)  Click here for additional data file

Genes (801): HNRNPD, SUPT7L, RPS18, POLR3D, RCOR1, RAI1, FKBP3, MYBL2, ERF, YEATS2, ZNF326, ADAR, RPLP2, GLRX3, ATRIP, MORC3, ZBTB2, EIF4A3, POLR3F, RPL23A, TNRC18, SIRT6, MYO1C, NSMCE2, GTPBP4, HSF2, WDHD1, PTMA, HDAC1, GINS2, SMCHD1, HMG20B, PRPF6, PRDM2, THOC5, RPL14, WDR43, MED6, POLR3E, TDG, PHF14, ZBED1, NIPBL, DDX23, BCL7C, MSH6, RPL19, UBA2, ZNF446, WT1, ZMYM1, SERBP1, XAB2, KLF3, ZBTB34, EXOSC9, MCM3, TP53BP1, CBX1, H3C15, DNTTIP2, BCLAF1, UBR5, CSTF3, SNRPD2, NSD3, ZNF451, CCT5, PSME3, LEO1, NTMT1, HSPA8, ZNF687, LIG1, PTPN1, SYMPK, YLPM1, LSM6, RPL13, ZBTB10, TTF2, UBE2N, RPL11, LUC7L3, TRA2A, DEK, SMARCA4, DSP, HSP90AA1, PHAX, GTF3C4, XRCC4, SRP68, SRSF7, POLR1G, POGZ, HNRNPA3, HNRNPA2B1, INTS7, RPL7, SPINDOC, CTTN, ZMYND11, WAPL, TOP2A, SEC31A, CACTIN, SMARCD2, PRIM2, HMG20A, WDR5, XPC, KDM5A, ZBTB18, MSH2, LCOR, RAD23B, MYRF, BRMS1L, NAB2, SUPT6H, CDK12, NCBP3, COX5A, EPC2, JUN, KDM6A, RORB, CAVIN2, SAP30, RBM22, TOLLIP, MED8, MAFK, H4C1, SMARCC1, SET, ZNF462, AFG2A, PCNA, RPL17, PSMD12, SP140L, NAGK, ZZZ3, ZBTB44, PIAS3, TRRAP, RLIG1, EIF4A1, SH3KBP1, SNRPB2, ZNF444, PLPBP, RAN, PSMA7, ANAPC2, SAFB2, SMC1A, GNPDA1, PIAS4, SRRM2, MBD2, GTF3C1, CCDC50, MYL12B, INTS9, CCT8, FOXP4, ZHX1, CCT6B, INTS4, ARID4B, CEP290, SUCLG2, PWWP2A, CREB3L2, USP39, SLTM, PCF11, PHF23, LASP1, RBBP5, GATAD2B, FTL, ZKSCAN8, MSL2, MED13, SUPT3H, ZFPM1, PSMA3, SSRP1, TCOF1, KNOP1, ZBTB14, IFT25, LIN37, MBTD1, ADSL, IK, FOSL2, PSMD8, MED7, NOP58, SLFN5, PSMD10, FLNA, ZBTB1, PSMG4, TRIM24, BAG3, ANAPC4, ANP32E, RPS25, EFTUD2, TALDO1, GSTO1, DNMT3A, HSPA5, BMAL1, UGDH, ZNF646, ZKSCAN1, MAFB, HSPB1, HNRNPC, ZNF460, CALD1, CHORDC1, SMARCA5, HDAC9, IRF2BP2, GART, LARP1, DPF2, ILF3, IRF2, CENPC, PIAS1, TAGLN2, PSMC1, DDX21, ZNF618, SS18, THOC7, H3-7, PSMD4, PSMD7, S100A11, TOPORS, ZNF362, HSF1, PSMA4, INTS10, ZBTB21, PUDP, TOP1, RPS15, HCFC2, FLYWCH1, ZNF189, HMGCS1, SAP130, RPL27, ZNF106, VPS72, ZMYM3, ACY1, RANBP2, KIF4A, SUB1, ALDH7A1, CENPB, CFL1, MITF, DMAP1, ZNF445, H1-4, HTATSF1, IFI16, GMEB2, CEBPA, CCT3, SUMO1, PAPSS2, ZBTB43, ACTG1, PRDX2, GAPDH, CIZ1, RPL6, ZBTB33, HNRNPM, MPHOSPH8, ANXA1, ZNF777, SAP18, UTP18, AHCTF1, LSM4, HMCES, PPARG, INTS3, AKAP17A, AHNAK, KLF5, TCF7L2, ZKSCAN5, HPRT1, ANXA5, CDC37, PBRM1, STIP1, LAD1, NKTR, ARID2, SUPT5H, NFAT5, MBD1, S100A2, CHD4, FAF1, HNRNPA1, GREB1L, RUVBL2, BRCC3, SAGE1, NAB1, ZNF282, TAF5, KCTD15, WIZ, RPL26, RANBP1, EEF2, ESRRA, PCBP1, PARP1, ERLIN2, NAF1, PPA1, USP13, PSMA6, MEF2D, S100A10, UCHL5, RBBP7, UBP1, PHC2, MED17, TCP1, MORC2, NFIL3, PSMD11, GABARAPL2, HSPA4L, KDM4A, CEBPB, PCYT1A, ALDOA, THAP11, RPS2, KATNAL2, SKP1, ACTR8, VPS50, CORO1C, PFN1, CAPZB, RBM27, RXRB, EP300, HNRNPH1, ZEB2, BAZ1B, SSB, SF3A1, CTBP1, ZSCAN25, CAP1, PROX1, MTA3, CCNH, SMC5, SRRM1, ACIN1, CDK11B, RCC1, NACC2, PHF5A, ISG15, UBE2I, ZBTB38, MTA1, PSMA1, RBM12B, MYO1B, MDC1, XRCC5, PSMC2, CCAR1, SH3BGRL3, EP400, LAMTOR3, CCAR2, SPANXB1, ZNF592, PPIA, ZBTB5, ARPC1B, ARPC2, NACC1, TFPT, DKC1, MBIP, PHF2, PYGL, PPIL4, PUF60, RPL7A, MRGBP, VCP, TEAD3, C5orf24, NIFK, CACYBP, NPM1, USP28, TP53, MED9, MATR3, KCTD1, DDX17, TRIM28, MACROD1, SMARCB1, BAZ2A, DHX38, ATAD2, RLF, SMARCC2, SMARCA2, ANP32A, PDCD4, CDC73, ACAT2, USP5, BCAS3, TSR1, NUCLEOLIN, DNMT1, CBX5, MGA, HDGF, PPHLN1, MSN, AKR1C1, ZMYM2, CAPZA1, KANSL1, EZH2, NUMA1, JUND, MCM6, FTO, INTS2, FOXK2, TOP2B, TCF12, NSMCE1, SATB2, RPS27L, HDAC2, ZNF397, NSUN4, SNRNP70, SMC6, CCT4, BRD9, PEA15, LMNB1, RIF1, DCUN1D5, IRF2BPL, TCF20, RPL38, GATAD2A, SRRT, SOD1, BMS1, RPL5, POGK, ARHGDIA, THRAP3, AKAP8, NASP, UBR7, S100A8, RB1, PHIP, DYNLL1, MAFA, TPD52L2, PML, MAP4, PHF11, PHAF1, ZNF770, KRT18, TAF10, MED13L, SPIN4, TRIM33, RBBP4, ANXA4, HSPA4, CHAF1A, MSANTD2, MCM4, SART1, ZNHIT6, CENPO, RNASEH2B, PPP2R1A, KDM2B, ZNF148, TWF2, ATR, CHD3, ZBTB12, THUMPD3, MCM3AP, PNP, TOR1AIP1, ETF1, RANGAP1, HNRNPR, MCM7, SKIL, SUMO2, HNRNPUL1, FOXP1, CHAMP1, MACROH2A1, GNE, SF3B2, ANLN, POMP, BRD8, RPS13, RPS3, BRIX1, JUNB, RSL1D1, RPL29, ZNF746, SUZ12, QRICH1, BAZ1A, DDX5, ZNF202, CBX3, APOB, SF3B6, NFIC, FBL, TRPS1, TSR2, PRPF19, ETV6, UBE2K, PIAS2, NSFL1C, ZBTB9, PSMC3, RPS3A, ATM, SLF2, ZNF213, RBM25, KLF12, SRSF6, RPL31, SAFB, CENPV, ZMYND8, MBD3, NPM3, VPS29, EXOSC10, TERF2IP, ZMYM4, ATRX, UPP1, CDK6, SP100, SFPQ, POU3F2, ADNP, LPIN1, SQSTM1, CDC23, BPTF, TASOR2, HMGXB3, WDR12, ZNF516, BNC2, FHL2, TFE3, U2SURP, SYF2, LMNA, MAFF, HCFC1, OCIAD1, MYL6, SMARCA1, SAE1, C14orf93, ZEB1, GCLM, TRIM22, IKZF2, ANXA3, SNRPE, LMCD1, RAP1B, BEND3, RUVBL1, RPS14, SRSF1, GLYR1, USP7, PRPF40A, ABRACL, PCGF1, ZBTB20, SETDB1, PPP1CA, ARID3A, EXOSC2, MRE11, CCT6A, ARID4A, GLO1, PHF10, NUP50, FNBP4, ZBTB4, RPL18A, VEZF1, KDM1A, ZBTB25, RBM26, TSNAX, ETS1, KHDRBS1, LARP7, USP14, BRPF3, BRD7, HSPH1, HSP90B1, POLR2A, SUPT16H, SNIP1, TPM3, HOMEZ, BHLHE40, RNF216, CHMP5, GTF2IRD1, MAFG, XRCC6, ATP5F1A, PGK1, ZC3H14, SNRPD1, ZHX2, CPSF1, LCMT2, ZFHX3, L3MBTL2, ZBTB7A, PCBP2, COXFA4, SWAP70, ARL1, ARID1A, RBAK, NFIA, ZNF518B, GATA4, TPI1, ARK2N, ZCCHC7, TRIP6, PITPNB, MAF, HNRNPK, NOLC1, RXRA, PGAM1, SEH1L, ADNP2, SYNCRIP, IRF2BP1, MKI67, H3-3A, NFRKB, TEAD1, ZBTB45, ZNF24, CLP1, RPL4, CPSF2, CTNNA1, ZNF800, LAMC1, TAF12, SRSF9, ACTL6A, RPS8, DDX41, HP1BP3, RPS4X, FAM50A, SMARCAD1, CTCF, ZNF579, RPS6, RAD21, DDX19A, ZFP91, RPLP1, SMARCE1, CEBPD, ATF7, DSTN, THOC1, HMBOX1, HSP90AB1, HNRNPU, RPL3, PARP4, AHNAK2, CD2AP, RCOR3, PPP4R3A, SRSF3, PHKB, NHP2, TPR, RALY, ELK3, L3MBTL3, ZNF532, ENO1, RPS24, NCOR2, SF3B1, MTREX, SARNP, UIMC1, DNAJC8, YEATS4, RREB1, SLC20A1, SP3, ZNF280C, KANSL2, MED14, ZNF280D, CDC16, DPF1, NEK7, RPL24, ZNF644, ZNF165, PNN, MSANTD4, CCT2, PSIP1, MED12, CUX1, RSF1, UTP15, SRBD1, PKM, RO60, CAVIN3, GTF2I, LLPH, TDP1, CAVIN1, BCL11B, PDE4B, PSMC5, ZNF263, POLR2K
Column: ppat.1005059.s005.xlsx-Substrates_877-Gene_names
Caption: 2842 from the crude and purified fractions respectively, of which 2222 were in common (**S1 Table**)  A complete listing of proteins identified in the triple labeled SILAC experiment.Sheet 1 gives a complete listing of the 6128 protein IDs identified in crude and purified fractions with their basic database entry details. Also included are columns for putative SUMO2 substrate (based on H/M ratios) (column F), if the abundance of sumoylated or total protein forms change significantly during infection, based on H/L and SigB values in the purified and crude fractions respectively (columns G and H), and their predicted molecular weights (column I). Columns M to O present M/L, H/L and H/M ratios for the IDs in crude and purified fractions (NaN implies not detected). Column P notes whether the protein ID was identified previously as sumoylated in [23–26,28,29]. Columns Q and R give SigB values for H/L ratios in crude and pure fractions, and columns S–X give approximate molecular weights of L, M and H versions of the proteins determined by slice-by-slice analysis, while columns Y to AD present the differences of these experimentally estimated molecular weights from the predicted values for that protein ID. Sheet 2 presents a subset of the proteins of sheet 1, including only putative sumoylated substrates. Sheet 3 presents a subset of the protein IDs of sheet 2, sorted for those whose putative sumoylated forms in the purified fraction change significantly during infection, based on SigB <0.1. Sheet 4 presents a subset of the proteins IDs of sheet 1, sorted for those whose total amounts in the crude fraction change significantly during infection, based on SigB values of <0.1. The lists include multiple entries for proteins such as PML for which several different isoforms were detected but they have not been manually edited to remove any duplicate entries.(XLSX)  Click here for additional data file

Genes (245): PRPF6, ZKSCAN5, LAMC1, PCF11, ZNF326, MYRF, HNRNPA3, YEATS2, HNRNPC, SATB2, MORC3, NUMA1, SMARCC2, PPP2R1A, ZHX2, HDAC9, MED6, GTPBP4, RAI1, SETDB1, PIAS2, APOB, ZNF202, ADNP, ZMYND11, H1-2, ZBTB38, ZNF106, MED17, HCFC2, MEAF6, ZNF213, SMARCA1, DNMT1, IRF2BP1, ZNF462, BNC2, KCTD1, UCHL5, SS18, SAE1, LMNA, HMBOX1, ZBTB44, TAF10, MGA, FOXP1, IFI16, CENPV, PCNA, ZBTB21, PROX1, ESRRA, IRF2BPL, SART1, HNRNPM, ZNF445, GTF2IRD1, RUVBL2, DDX5, FOXK2, MDC1, TPR, TRIM33, ZHX1, HDAC1, TRIM28, RXRB, ZNF189, L3MBTL2, SP140L, ZBTB4, KANSL2, TAF5, CEBPB, DNMT3A, SAFB, CTBP1, CAVIN1, VEZF1, CBX3, JUN, ZBTB20, ZBTB45, ATRIP, ZBTB25, IRF2, PRDM2, HSF1, ZZZ3, PUF60, KLF5, DSP, ATRX, CAVIN3, TAF1, EP300, SUPT5H, MCM7, HSPA5, MED9, ZNF579, ZNF516, TFPT, CCAR1, ARID4B, PML, SRBD1, ZBTB10, ZNF451, ATAD2, RSF1, SYNCRIP, SRSF7, SUPT3H, SYF2, ZNF777, RBM22, C14orf93, SUPT16H, QRICH1, SLF2, ZNF263, IRF2BP2, ARID4A, CIZ1, ZBTB2, LSM6, NFIC, RCOR3, KNOP1, SMARCC1, RXRA, CCAR2, NFIL3, MAF, TCP1, ZNF24, KHDRBS1, ZBTB7A, MELK, RREB1, MAFA, NSUN4, ZBTB12, CENPC, SAGE1, ZNF800, POLR2K, TRA2A, SH3KBP1, HDAC2, PDCD4, THAP11, ZNF618, ZNF687, DPF2, ETV6, ZEB1, MORC2, HNRNPR, KAT6A, BAZ1B, MBD1, SYMPK, PPARG, SAP18, ZMYM4, BHLHE40, GTF2I, NFRKB, ZKSCAN1, NACC1, ACTC1, MAFB, ZNF646, HMGN5, TAF9, CHAMP1, FOXP4, MAFF, TOPORS, SARNP, POMP, VPS72, PHF10, CREBBP, ZNF397, ZBTB43, FLYWCH1, PBRM1, TRIM24, ACTG1, DDX17, GMEB2, ZC3H14, CBX1, HP1BP3, HOMEZ, PHF11, SWAP70, SAFB2, CBX5, PCGF1, FHL2, KDM5B, ZNF282, SIRT6, ZNF446, ZBTB9, MBIP, TEAD1, NEK7, TAF12, KDM5C, SUZ12, SNIP1, ZBTB1, MRGBP, CAVIN2, TDG, IKZF2, ZNF165, UBA2, SRSF10, PCYT1A, CENPB, PNN, ZBTB5, RBM12B, CENPO, JUND, PWWP2A, CHD4, RCOR1, TCF20, BEND3, SPIN4, MATR3, HPRT1, UIMC1, RBM25, SMARCA5, ZNF644, RNF216
Column: ppat.1005059.s005.xlsx-Regulated_Substrates_260-Gene_names

Genes (775): NDUFA6, TRMT112, FN1, ALDH5A1, STAT3, SUMO2, WDR59, AGMAT, GOPC, NIT1, SHROOM3, YTHDF3, SLC26A6, COX4I1, GOLM1, TGFBI, IRF2BP2, NPM1, ITGAX, MGLL, SQLE, RIPOR1, LMO7, POLR2A, LUC7L, SUMO1, SRRM1, FARSB, MOB2, PUDP, CNP, POMGNT2, FBXO7, C1GALT1, STK26, ZNF428, HLA-A, SRSF6, EFHD2, ATXN10, SDC1, ACTL8, EEF1B2, KATNAL1, WDR3, EEF1G, AMZ2, SRSF5, CXorf38, LRPPRC, SEZ6L2, DPP4, TANGO2, SLC39A14, BUB3, MCM4, NEU1, RANBP9, TSEN34, XPO4, RPAP2, FANCI, COL4A1, SLC44A1, SPTBN1, PTPRF, PRORP, RRM1, GPC1, SAFB2, CRIPT, GDF15, BTF3, NIPSNAP2, MLPH, HERC5, ELMOD2, S100A10, HDGF, OGT, TRIP12, NAT1, ZNF644, MRPL3, CD109, CDK1, PLK1, UVRAG, NUDT18, SET, KIF22, TIMMDC1, TOR1AIP2, BCAT2, RAVER1, GAA, SMC5, CTTN, CBX3, DUSP14, TK2, ATPAF1, EIF3J, PRKAR1A, AMIGO2, PSMB6, ALCAM, NUB1, PTPN6, PIK3C2A, ISOC1, YPEL5, GGA2, HELLS, GHITM, CDH2, MTSS2, CRYBG2, TMPO, NSMCE3, SLC1A5, FKBP8, LZTS1, MRPS2, APOBEC3C, EEF1D, ZNF512B, RBMS2, RAB11A, HBS1L, HERC2, RPLP2, PRPF38B, NUP188, WNK1, ATP5IF1, ZBTB4, GALNT5, NDST2, EPHX2, MARCKS, RRAD, MID1, WDR75, BPNT1, DVL3, SBDS, NUP35, HIGD2A, ATP1B3, PCSK9, H1-10, PTPN14, DDX19B, CCNK, CDC42EP3, TMEM59, MATR3, EDIL3, COQ8B, CUL7, MRPL14, MYOF, CPA4, LPIN1, MED8, NQO2, GPC4, HSF1, RYBP, PSAT1, RNF181, REEP4, MAT2A, PAXBP1, RETSAT, B2M, SLIRP, TRIM27, THBS1, OSBPL3, PAXX, EGFR, SPRYD7, CPD, SLC20A1, FAT1, MORF4L2, RACGAP1, B3GLCT, YAF2, PYCR2, AGRN, DAB2, SCD, LMCD1, SRSF3, HLA-C, LRP10, MAPKAPK2, AIG1, TNFSF9, PHKG2, NUDT19, NCBP3, G3BP2, GCLC, HEXA, ZFPL1, HTRA1, RNF11, WDR45B, CD36, KCTD10, PSMD5, TMBIM6, ARVCF, FAM3C, HDLBP, USP11, DST, GLG1, KANK2, TRIR, ENO3, IBTK, ACTBL2, IQGAP3, TNFRSF10B, NMI, AHCYL1, BHMT2, STEEP1, C3, AGR2, DERA, TRAM2, CHD3, SRSF2, MPZL1, COX11, JAK1, GATD3, GOLM2, FHL1, TIMM17A, ACSL4, UBE2A, PUM1, SLC25A6, NT5C, ANPEP, YTHDF2, GABARAPL2, AGPAT5, HAX1, TMF1, PLXNB2, CDC50A, THG1L, MRPL34, USP7, TAB2, ECE1, SCRIB, HSD17B10, UCK2, METTL14, HSPG2, QSOX1, TSC22D2, MAOB, NELFE, PALLD, PGK1, ROBO1, CEP164, MIB1, PDCD4, MTCH1, PC, ATP1B1, EHD2, EMC10, GLUL, LAMB2, RSF1, PHYH, PARP2, MITF, DDX52, MRPS26, TAMM41, FAHD1, ABCC2, TRIP11, QKI, SSB, TSC22D4, SLC38A2, RCCD1, RRP36, HEATR3, SLAMF7, POLR1C, LYN, DIAPH3, LANCL2, DSP, MYG1, SNX17, LAMC1, ATP6V1H, PPP1R12C, STEAP3, COL5A1, XAGE1A, SMCHD1, ALDH3A1, CARNMT1, GSN, ZFP36L1, AXL, MSMO1, ASF1B, GRB10, AKR1B10, ADAM15, CTNNA2, DDA1, ACTR1B, TAX1BP1, CCDC124, PRSS23, ITGA2, GSK3B, PCDH7, GLB1, TRAPPC5, RAB7A, CAVIN1, NUCB1, UTP6, TRIM22, PRRC1, RND3, CHMP4B, USP33, SLC12A2, NADK2, RGL2, BICC1, SOS1, NANS, GLE1, SDCBP, SDC4, LAD1, MAN2B1, H3-7, NIBAN2, NABP1, ALG2, TEX11, DNAJA1, HLA-B, EPS8, GPNMB, ATP6V1D, XPR1, TATDN1, RHOD, PFKFB3, MRPS5, SPATS2L, DCPH1, NDC80, CTNNA1, RPS6, CDK4, IKZF2, ABHD5, MPLKIP, STAT2, COQ9, TGOLN2, HMGCS1, COL4A2, POLR2L, SPIN1, TOR3A, CCDC9, CPNE8, HOOK3, CDK5RAP2, MORC2, GLA, BLTP3A, SIL1, RFC4, NEDD4L, UHRF1, SART3, ZCCHC9, PEX14, CALCOCO2, SDHC, CSDE1, POLR2C, CP, OXA1L, BTN3A3, GRSF1, AKR1C2, SPTAN1, COL12A1, DSG2, GPX4, ISCA1, YBX3, ADAM9, IGF2R, NSUN5, NEDD4, FIP1L1, MET, CKAP5, URI1, SLC23A2, NCOA4, DNMT1, RBP4, FOXK2, PTP4A1, KYAT3, FADS1, TMEM192, VANGL1, QPCTL, ATP2A2, PXN, NDFIP1, PSMA5, ATP6V1F, ILF3, HIGD1A, NAGLU, RPS27, DAG1, MRPL39, MFGE8, ADO, ITGA5, DTX3L, H1-4, TRNT1, COPRS, MOB1A, PARP14, KLF16, BAK1, ELF1, SRP9, ALDH4A1, UBL5, PWP1, LONP2, UFSP2, ECM1, ROMO1, APOB, CDC42EP1, CRYZ, CDCA7L, CCAR1, TRA2A, CPSF7, RARRES2, KIF2A, SRP14, ARHGEF2, ERBIN, PRPF38A, FUS, USP54, MKI67, STARD7, NUSAP1, GRN, PITRM1, TCF25, FNDC3B, PSAP, SERPINB6, ASF1A, SERPINB9, EIF4A1, IGBP1, SLC5A3, RPL7L1, WDR18, BCAR3, CYB5R4, CCDC93, TRIM5, BECN1, AGO2, NBR1, MLF2, PROCR, PPAT, ELP6, GNAI1, ZNRD2, TUFM, SPG21, MAP3K20, TRIP6, LRRC7, HLTF, DDX5, PLIN2, YTHDC2, CHM, ADI1, ITGA3, RBCK1, PIP5K1A, PLOD2, CARM1, CKS2, OTULIN, SLC38A10, NUF2, UNC13D, DDRGK1, ALDH1A1, MMACHC, NFIC, JUNB, DBT, SPANXB1, LRP1, ACSL1, PRTFDC1, MAGED2, SELENBP1, AHR, ZGPAT, B4GALT1, YBX1, SNW1, PLXDC2, IGFBP7, APP, TRA2B, FAM241A, BUD31, DDX49, GADD45GIP1, PANK2, NDUFA13, MT-ATP6, RBM47, UGT1A6, NUBPL, ATP1A1, MIOS, IKBIP, AHNAK2, DCD, NCSTN, SLC6A6, TFRC, MTX2, CES1, DAXX, TOMM40, SZRD1, HNRNPK, FKBP14, SLC25A29, ITGA6, TPT1, CELF1, ABLIM3, EPHA2, POLR2B, PLD3, L2HGDH, FASTKD2, ELAVL1, SERPINE1, GPATCH1, HAUS5, TUT4, DAP3, EZHIP, TIFA, ATP6AP2, TFAM, SUPV3L1, PEG10, UBE2T, NIFK, TRAPPC9, UBAP2L, DDX56, FBXO6, ARHGEF26, SUOX, SLFN5, TSPYL1, COXFA4, SLC41A3, DYSF, HELZ, NDUFS1, DPH6, ADD1, HPGD, NOP53, ATRN, LRRC1, IDI1, BRAT1, MAPKAP1, SF3B2, PUM2, TCERG1, PRKDC, GOLIM4, TMEM131, NRM, LGALS3BP, SPAG5, ISCA2, ATAD3A, IBA57, GULP1, RBPMS, DHTKD1, HUWE1, MEF2D, AUP1, PHLDA3, SDR39U1, MBD2, P4HA2, FNTA, UBIAD1, ZNF574, SEPTIN8, SQSTM1, TRIM28, PLEKHF1, FUCA2, CDKN1A, KRT18, CCDC6, NACC1, TCAF1, SERINC1, CTSD, LAMB1, SLC4A7, EIF4G2, PLOD1, MFF, CRTAP, ZNF845, TRAPPC2L, PPIF, CENPM, ASCC3, CLK3, TCEAL4, POLD4, PTTG1IP, CYP51A1, POMP, CLIC4, ITGB1, GNB2, ATP6AP1, AIP, NUCLEOLIN, SMAD2, TIMP2, MID1IP1, G3BP1, ZFYVE26, CLEC16A, LIMCH1, SRSF7, FUBP3, APLP2, ZNF148, IL6ST, CYCS, LSM12, KRT2, USP39, GSR, SLC1A3, MMP14, ZNF217, SYNGR1, CEP55, STAU1, IDH3G, YES1, ECD, ZFHX3, ZNF281, KPNA2, CST3, KIF2C, LRRFIP2, POLR2E, PDGFRA, DDX6, PNP, CDC123, NOL3, BST2, ITGAV, BPNT2, CAPRIN1, SLC39A1, DKK1, GFER, TUBA4A, MME, KIDINS220, TOP6BL, ADSL, HAUS8, EIF2A, PSMD2, ARK2N, TRAF6, MRPS30, PEX19, TK1, ITCH, SUMF1, TAF15, SORD, ATP8A2, PPA2, AP5Z1, SRRT, SLX9, PML, RTF2, GPC6, CENPB, SYAP1, SLC3A2, AURKB, TARS2, IFI16, ANLN, DLST, LRRC8A, ABCC3, CHTF8, NOSIP, NCK1, PURB, MAN2A1, EFNB1, MPV17L2, EEFSEC
Column: ppat.1005059.s005.xlsx-Regulated_Crude_821-Gene_names

Genes (69): CPEB4, CLK1, PEDS1, HYAL3, ZNF319, MAGEA3, ZNF441, HLA-C, CDC20, HSPG2, LAMB2, CPEB3, SALL1, GATA6, LRRC41, ZNF251, CDC50A, TMEM126B, ZNF641, IL17RA, ZNF146, CP, GOLPH3, CITED2, DYRK2, SDC1, PAM, SBSN, MECOM, PCED1A, ZNF322, GLI4, ZBTB41, CPD, ZNF260, RNF111, ZNF160, PROCR, PHLDA1, FGFRL1, SCD, ASH1L, SELENOP, ZNF717, GATA3, USP54, ARID5B, VGLL3, GRINA, SARDH, APPBP2, GREB1, RHOBTB2, CACHD1, ZNF587, HDGFL2, GRN, PHF12, PLK2, SLC4A2, TSPYL1, IER5L, SENP1, TRIM41, TNFSF9, CHPF, ZNF841, DKK1, TAF2
Column: ppat.1005059.s009.xlsx-Sheet1-Gene_names
Caption: of greater than 2 and SigB of less than 0.1 in the purified fraction (**S5 Table**)  Proteins not defined as potentially sumoylated which have H/L ratios of greater than 2 in the purified fraction.Column headings are as for S1 Table.(XLSX)  Click here for additional data file

Genes (22): GMEB2, TAF12, VEZF1, NSUN4, MAFB, DSP, MAFA, PRPF6, TAF1, TAF9, UCHL5, TPR, HSF1, SH3KBP1, MCM7, MED9, NFRKB, ZNF579, ZBTB7A, PHF10, QRICH1, MELK
Column: ppat.1005059.s012.xlsx-Sheet1-Gene_names
Caption: sumoylation appears to contradict the general trend of deconjugation, and actually increases during infection. **S8 Table**  Cellular proteins whose degree of sumoylation appears to increase during infection.Column headings are as for S1 Table.(XLSX)  Click here for additional data file

Paper: PMC4511656
